Paper: PMC10165842
Gene lists read by software from the paper's tables and supplementary files (Rummagene). Names were converted to human gene symbols, whatever the organism studied; row order is not kept.

Column: 12935_2023_2933_MOESM1_ESM.xlsx-Sheet1-Table_S1_143_m7G-related_genes
Caption: three gene sets, including GOBP_7_METHYLGUANOSINE_RNA_CAPPING, GOMF_M7G_5_PPPN_DIPHOSPHATASE_ACTIVITY, and GOMF_RNA_CAP_BINDING. Then, we obtained a total of **1**  Additional file 1: Table S1. 143 m7G-related genes
Genes (35): NUDT16, CMTR2, EIF4E1B, RPS12, EIF4E3, DXO, DCPS, POLR2L, TGS1, NCBP1, EIF3D, WTAP, NT5C3B, PNP, NT5C3A, BUD23, WDR4, EIF4G3, NCBP3, DDX20, RNMT, MKNK1, GEMIN5, MKNK2, RNGTT, LARP1, AGO2, CYFIP1, EIF4E, METTL1, NCBP2, CYFIP2, EIF4E2, POLR2B, CMTR1

Column: 12935_2023_2933_MOESM1_ESM.xlsx-Sheet1-Unnamed_1
Genes (35): POLR2D, SUPT5H, ERCC3, GEMIN4, RPS6KA3, EIF4G1, YTHDF2, POLR2I, POLR2J, CCNH, POLR2F, PRPF8, GTF2F2, POLR2A, GTF2H2, GTF2H5, FTO, PARN, MNAT1, RPS6, CDK7, POLR2C, GTF2F1, GTF2H1, RPS6KA1, NT5C2, ERCC2, METTL3, GTF2H4, POLR2E, POLR2G, TNPO1, GTF2H3, POLR2H, POLR2K

Column: 12935_2023_2933_MOESM1_ESM.xlsx-Sheet1-Unnamed_2
Genes (35): PCIF1, KPNA4, RNPS1, AKT1, RACK1, NUDT12, EPAS1, NUDT3, PRKCB, DCP2, YTHDF3, PHAX, CCNB1, EIF4A1, RBM8A, CD2BP2, RPS6KB1, LENG8, CDK1, CS, NR4A1, MTOR, NXF1, ILF2, BLMH, SRRT, EIF4EBP1, PIK3CA, UPF2, PABPC1, METTL14, SRRM1, RIGI, UPF3B, MYC

Column: 12935_2023_2933_MOESM1_ESM.xlsx-Sheet1-Unnamed_3
Genes (38): NUDT1, PML, IPO8, NUDT10, WDR31, PRKAB1, RPL13A, EIF1, NUDT11, RAN, NUDT5, ATF5, SRSF1, EIF4A2, XPO1, IFIT5, EIF2S3, IFI27, APAF1, SNRPC, JUN, EIF2S2, SNRNP70, LSM1, NUDT16L1, KPNB1, NUDT4, PSMC4, NCBP2L, SNUPN, LSM2, EIF3C, NUDT7, TSC1, EDC3, PIWIL2, ZNF784, JUND

Column: 12935_2023_2933_MOESM3_ESM.xlsx-Sheet1-Table_S2_Differentially_expressed_genes_between_the_low-_and_high-risk_groups
Caption: genes (|log2FC|≥ 1 and p. adj. < 0.05) between the two groups Additional file **3**  Additional file 3: Table S3. Differentially expressed genes between the low- and high-risk groups
Genes (145): ST3GAL5, GPX2, IDO1, KRT6A, BCAS1, BHMT, SERPINB13, TMT1A, PLAAT4, GATA3, UPK1A, PPARG, AGR2, GDF15, FOXQ1, PDZK1IP1, PLA2G2F, TBX1, HTRA3, PNCK, VGLL1, MMP11, MT1X, ACER2, SLPI, CRTAC1, DSC3, CTHRC1, EEF1A2, RHOU, MT2A, INA, POSTN, RHCG, KRT14, C1QA, S100A8, SNX31, TLE2, FCGR3A, FOXA1, TMPRSS2, CRACR2B, TNC, KRT16, RNF128, TOX3, PPFIBP2, SCNN1G, FAM174B, ZNF486, CYP4F22, SFRP2, UPK1B, BTBD16, BICDL2, SLC16A1, DES, UPK3B, ANXA1, CYP4F12, SCUBE2, TYMP, TBX2, ISLR, IFITM1, SNCG, SPINK1, KLHDC7A, SULF2, S100A7, PM20D1, KRT7, CAPN5, C1QC, ELF3, HMGCS2, KRT6B, C1QB, SCNN1B, CAPS, TMEM45A, KRT20, CYP2J2, HID1, COL1A2, DSG3, TGFBI, FGFBP1, SPRR2D, HPGD, EPHB6, TNFAIP2, DSP, TBX3, BAMBI, FBP1, KRT5, SERPINB3, SERPINB4, SLC14A1, IL20RB, GGT6, RGL3, SLITRK6, HSD17B2, SPP1, UPK2, GRHL3, COL1A1, VSIG2, CTSE, CALML5, CYP4F8, FN1, SERPINB2, SPRR2A, PPP1R3C, SEMA5A, SPRR1B, CXCL10, POF1B, CCL5, GOLT1A, UPK3A, S100A9, MMP9, KRT6C, PTHLH, PSCA, CYP4B1, COL3A1, CASQ1, TUBB6, SPTSSB, SLC44A4, REEP6, S100P, PI3, F3, MYCL, TMEM97, TESC, DHRS2, FAM3B
